Gene lists read by software from the paper's tables and supplementary files (Rummagene). Names were converted to human gene symbols, whatever the organism studied; row order is not kept.

Genes (5): CREBZF, TTC23, NTNG1, SLC12A7, COL5A2
Column: fcell-12-1276288.nxml-TABLE_3-Overlapping_genes

Genes (7): ZNF492, ZNF263, ZNF385B, ZNF415, ZNF502, ZNF160, ZNF200
Column: fcell-12-1276288.nxml-TABLE_5-GencodeCompV12

Genes (11): ADCYAP1, SNED1, HDAC4, NTNG1, HOXC5, ZNF502, HDAC8, ZNF415, CYLD, HOXC9, COL5A2
Column: fcell-12-1276288.nxml-TABLE_7-Genes

Paper: PMC10824854
